Paper: PMC7546044
Gene lists read by software from the paper's tables and supplementary files (Rummagene). Names were converted to human gene symbols, whatever the organism studied; row order is not kept.

Column: bbaa207.nxml--Common_human_interacting_proteins; bbaa207.nxml--Common_human_protein_interactor
Genes (11): ACE2 BZW2 FURIN MARK2 MARK3 MASP2 RCHY1 SMOC1 TBK1 TMPRSS2 TRIM25
